Gene lists read by software from the paper's tables and supplementary files (Rummagene). Names were converted to human gene symbols, whatever the organism studied; row order is not kept.

Genes (10): RNF126, IFT57, RAB6A, KRT18, CAT, PLK1, CPSF4, ADCY4, SMAD4, MRPL1
Column: 8906064.f1.docx-0-Identified_genes
Caption: Supplementary Table 1: identified genes and transcription factors  Click here for additional data file

Paper: PMC9649321
